Paper: PMC7906328
Source: Rummagene, which extracts columns of genes from supplementary tables. Genes are given as human symbols even where the study used another organism, and not in the table's order.

Column: pone.0245046.s001.docx-0-Positive_FC
Caption: the minfi quality control of the 850K (EPIC) methylation array results (S1 Table in **S1 File**)  (DOCX)  Click here for additional data file
Genes (228): ABCA7, ACE, ACP7, ACVR1, ADAMTS16, ADAMTS2, ADAP1, AGTPBP1, AIRE, ANGPT2, ANKMY1, ANKRD11, ANKRD33B, ANO1, APOH, ARHGAP24, ARHGAP40, ARL6IP5, ARRDC5, ASCC1, ASCL1, ATP13A5, AVIL, BANP, BLK, BLOC1S1, BMPR2, BPI, BRF1, BSND, C14orf39, C2orf81, C3orf22, CACNA1H, CASP7, CATSPERB, CCDC12, CD81, CDH2, CDH22, CELSR1, CEMIP, CFAP44, CLDN10, CNOT6, CNTNAP2, COQ10B, CORO7-PAM16, CPNE1, CRAMP1, CSF1R, CUX1, CYP11A1, DAND5, DDX60, DEAF1, DENND1B, DGKG, DNAH17, DOCK2, EPPIN, ESRRG, EXOC2, EXOC6B, F11, FA2H, FAM133B, FBXW7, FCHSD2, FGD2, FGFR3, FH, FUS, GALK2, GALNT14, GALNT9, GARNL3, GLG1, GLOD4, GPC5, GPR132, GRID1, GRM6, GSK3B, HAUS6, HDAC4, HDAC9, HEXB, HKDC1, HLA-DRB5, HSPB8, IL15, IMMP2L, INA, INPP5A, ISLR, JMJD1C, JMJD7-PLA2G4B, KCNC1, KIR2DL4, KLC1, KLHDC4, KRT20, LAMA5, LAMC3, LMAN1L, LMO7, LMTK1, LRRC1, LRTOMT, MACROD2, MAGI2, MAML3, MAP2, MAP9, MB21D2, MBIP, MICAL3, MICALL1, MITF, MSH2, MTCL2, MTUS1, MUC2, MYO18A, MYT1, MYT1L, NAALADL2, NADSYN1, NR5A1, NRG4, NTN1, NXN, OLA1, OPCML, OR11G2, ORC4, ORMDL3, OXR1, PAX8, PCNX1, PDGFRB, PER1, PEX14, PEX26, PIEZO1, PIK3AP1, PLCD1, PLEC, POFUT3, PPM1D, PRDM16, PRICKLE2, PRIMA1, PRKCA, PTPRB, PTPRS, PUS10, RAD51B, RAP1GDS1, RASAL2, RD3, RFXAP, RHOBTB1, RIMS1, RMND5B, RNF146, RNF2, RNLS, RPS6KA2, RUFY2, SAMD11, SARM1, SCD5, SEPTIN4, SERPINB12, SH3BP2, SH3RF3, SHANK2, SHROOM3, SIRT1, SLC12A7, SLC16A8, SLC22A23, SLC4A2, SNAP91, SND1, SPATA18, SPDL1, SPEG, STK32B, STPG1, STX8, SULT1C3, TAS1R2, TBC1D2B, TBCD, TCTN1, TDRP, TENM2, TMCC1, TMEM131, TNPO1, TP53I11, TRIM22, TRIP13, TRRAP, TSC2, TSNARE1, TTC39A, TUBB, UBE2U, UBR5, UNC13A, VAV3, VCL, VPS16, VWCE, WEE2, ZFHX4, ZMAT4, ZMYM6, ZNF19, ZNF397, ZNF592, ZNF662, ZNF684, ZNF783

Column: pone.0245046.s001.docx-0-Negative_FC
Caption: the minfi quality control of the 850K (EPIC) methylation array results (S1 Table in **S1 File**)  (DOCX)  Click here for additional data file
Genes (171): ABCC8, ADGRG3, ADRA2A, AKR1B15, ALDH3B1, ALKBH3, ALPL, AMIGO1, ANKRD28, ANO10, APOBEC3B, ARHGAP15, ARHGAP27, ARHGEF10, ARID5B, ATG13, ATP13A2, BCO2, BEGAIN, BNC2, BRCA1, BRSK2, C19orf81, CALN1, CBFA2T3, CCDC149, CCDC85C, CCNB1IP1, CCND3, CD177, CDC37L1, CDH6, CHST4, CLSTN1, CMIP, CNN3, COPB2, CYFIP1, DCAF5, DIP2C, DLG2, DNAJC12, DUOXA2, DUSP10, DYNC1I1, EDNRB, EGLN1, EIPR1, EPHA6, ESCO2, EXD3, EXOC7, FAM168A, FER, FNDC5, FNTB, FOXK1, FOXRED2, FRMD4B, GABRG2, GSTCD, H2BC3, H3C3, HACL1, HDGF, HIVEP2, HK1, HOGA1, HYI, ID4, IGFBP7, IL15RA, IL20RA, IPO9, ITPRID1, ITPRIP, KALRN, KCNA4, KCNH4, KRAS, LAMA2, LHFPL2, LHX4, LNPEP, LNX1, LOXL2, LYRM7, MACROH2A1, MAML2, MAP2K3, MAP4K4, MEF2C, MFHAS1, MYH11, NAALAD2, NAP1L5, NDUFA10, NMNAT2, NR2E1, NUDT13, NUP210, OCEL1, OSBP2, OSTC, PACSIN2, PAX2, PCBP1, PDE1C, PDE7B, PHLDB1, PLXND1, PNISR, PREX1, PROX1, PRR3, PTPRN2, PUF60, RAD18, RAP1B, RBKS, RCHY1, RELN, RMC1, RNASEK, RUFY3, RXFP1, SARS2, SCAMP3, SCUBE1, SERPINB6, SH2B2, SH3PXD2B, SLC36A4, SLC39A8, SLC49A3, SNX3, SPEN, SPTBN4, ST7L, STK32C, SV2B, SZT2, TAMM41, TCEA3, TCN2, TEP1, TM4SF1, TMEM132D, TMEM184A, TMEM68, TNXB, TOP1MT, TRIL, TRIM15, TRPV6, TTLL10, UBA3, UGP2, ULK1, UPP1, VPS52, VTI1A, WDR89, WSCD2, XPO1, ZBTB45, ZNF467, ZNF778, ZNF875, ZNF99, ZYG11A
